Paper: PMC3208796
Gene lists read by software from the paper's tables and supplementary files (Rummagene). Names were converted to human gene symbols, whatever the organism studied; row order is not kept.

Column: v1.xml-Table_2-Gene
Genes (23): ABCB1 CCR5 VEGFA CCL2 ICAM1 IL4 CYP3A5 CCR2 F5 CCL5 TNF IL1B FCGR2A ACE IMPDH2 IL18 IL2 ITGB3 TGFB1 TLR4 CXCL8 IL10 IMPDH1

Column: v1.xml-Table_3-Unnamed_0
Genes (20): IL4 F5 IL10 CYP3A5 ITGB3 FCGR2A TGFB1 CXCL8 TLR4 VEGFA IL2 ICAM1 CCL5 TNF IL18 ABCB1 IL1B CCL2 IMPDH1 IMPDH2
